Paper: PMC3522549
Gene lists read by software from the paper's tables and supplementary files (Rummagene). Names were converted to human gene symbols, whatever the organism studied; row order is not kept.

Column: 1471-2407-12-436.nxml--Gene
Caption: were made at doses and times which gave an equivalent peak of ICL (cisplatin: **1**)  Summary of the genes from A549 or RPMI8226 cells whose expression is changed more than two-fold following peak ICL formation by ether melphalan or cisplatin treatment compared to untreated controlsA549 cellsMelphalan (50μM)BTG2HUS1LIG1SESN1TREX1DMC1GADD45APCBP4PCNAXPCATMATRXBRCA1CHEK2CIDEAGMLMAP2K6MNAT1MSH3RAD51L1SMC1ATP73GTSE1PRKDCZAKRPL13ADDIT3IGHMBP2IP6K3NBNPMS2L3PPP1R15ARAD17SEMA4APMS1EXO1FANCGFEN1ATRCHEK1MRE11ARAD18RAD50XRCC2
Genes (43): MSH3, FEN1, XRCC2, XPC, FANCG, IP6K3, PPP1R15A, MNAT1, CHEK1, HUS1, RAD50, TREX1, GADD45A, RAD51B, DDIT3, CHEK2, PRKDC, IGHMBP2, SEMA4A, NBN, CIDEA, LIG1, TP73, MAP2K6, GTSE1, MAP3K20, PCBP4, BTG2, ATR, PCNA, RPL13A, RAD18, EXO1, SESN1, ATRX, MRE11, RAD17, GML, DMC1, PMS1, SMC1A, ATM, BRCA1
